Paper: PMC13079926
Source: Rummagene, which extracts columns of genes from supplementary tables. Genes are given as human symbols even where the study used another organism, and not in the table's order.

Column: pnas.2531389123.sd01.xlsx-Protein-Unnamed_2
Genes (1859): PPP2R1A WDR26 TRAF4 TUBB4A MICOS13 PSMA5 UQCRC1 POTEI SLC25A17 SUCLG1 NUP214 TLCD1 STT3A CALU KDELR1 ELAC2 PTPRF LYAR RNMT TRAP1 PPP1CC SPECC1 PLEKHA5 NAA40 ASCC3 USP19 TFG COPB2 PSMD12 NAT10 H4C1 HEATR3 NOL9 MYCBP2 CACYBP QARS1 PSMC2 PUM1 LRRC1 ZRANB2 SEC24B SLX9 SMC1A LARS1 ILK MAP4K4 PFKM TWF2 SF3B3 TTLL12 ATP6V0A1 KCNE3 CDC42BPB RPL38 TUBGCP2 RPS17 EXOSC1 ATIC TNRC6A PCID2 KPNA3 CDC5L EXOSC10 SRSF11 PTPRG PLEC LUC7L2 CBS DNAJC16 UBTF NOL8 C1QBP NUDC PRPF8 GPI MARS1 SUPT6H PRKRA S100A10 EXOC5 TMPO PDZD11 SDCBP MYL6 NPM3 POLR2G SENP2 COX6A1 RPS18 USP39 CTBP2 SEH1L IQSEC1 PALS2 GMPS ZNF326 XPO7 USP24 PYCR2 NELFB MYO18A NUP153 PPP2R2A KHSRP SNRPC MFAP1 KAT6A ACTR2 PRDX6 SRRM1 ERBIN KIFBP HMG20A MYO1C VRK1 RANBP1 RPS12 HTRA1 IRS4 SLC25A12 CPSF2 GNAI1 MMS19 ITPRID2 XIAP SNRPD2 SLC25A11 OSBPL8 ZMYND19 CEP135 RPL37A DHCR7 GCN1 EIF2A PITPNB AP2M1 TUBB2B MRPL50 FUS G3BP1 MPRIP UCK2 ADAR RPL18 AP3M1 AIMP1 TUBAL3 TOP2A AP2A2 C1R TRAF2 CCT5 CENPV PRDX4 EPPK1 HNRNPL ZC3H18 TMED5 PRDX2 HSPD1 UMPS CTNNB1 SMCHD1 GEMIN4 HNRNPH3 ALYREF GTF3C3 DCTN4 TXNDC12 EDC3 TIMELESS CSNK1G3 ALDH1B1 RBM10 URB2 NBN HSPE1 ANAPC5 EIF4A3 MCM2 IGF2BP2 PFKL KTN1 RAB5C LAMTOR5 SHKBP1 MRPS21 GID4 RASSF8 TBC1D15 TMCO1 FGG UTP20 RPRD1B MT-ND1 MAGI1 STX5 EIF5A SPTBN1 SUPT16H POLRMT AGO3 URB1 VCP SFXN1 DCTN6 LRCH3 TFDP1 RPL8 SH3BGRL2 LMNA MYL4 RALA PCBP2 KARS1 IARS1 KPNB1 EMD ANAPC1 RPL11 RPN1 WDR1 GTPBP4 HSPA8 COXFA4 PTGES3 FHL3 NACA DDX21 TECR POLR1E CAMSAP3 VTA1 UBR5 ARCN1 PCMT1 HSPA4 FLOT2 PPA1 TMEM126B GJC1 ASNS USO1 DHX9 RPP30 CNOT3 PAXIP1 RAB3GAP2 ALDH18A1 RBM15 HSP90B1 CKAP5 AQR VDAC1 NCAPD2 MSN TXNDC5 STT3B U2SURP RRS1 HNRNPU MRPS28 VAPB RCC1 NOP9 TPM4 RRBP1 SLTM WDR46 OCIAD1 RBM34 PALS1 RBM3 AHCTF1 MRPL46 LMNB2 FAM32A GLYR1 ARF3 SRPRA XPO6 CBX3 MTDH PSMD2 RBBP6 SCFD1 EPB41L3 CSTB FEM1B DARS1 COPE FMR1 TARDBP MACO1 CTTN NCAPG RRP1 SRSF10 CAP1 SRBD1 SEC11A VPS4A JUP TPX2 IRAK1 RAB1A FEN1 PIP4P1 ADSL HNRNPF SUPV3L1 TRIM25 NDUFA8 FARSB RAD21 NOC2L KRI1 GNG12 PPP1R12A CLIC1 C1QB TCF25 ARHGAP11A BCLAF1 STRAP CTNND1 ZC3H14 TMEM214 MRM3 TPT1 PTBP2 ATP5PO CDC42 AMOTL1 BOP1 HSP90AA1 MYL12A ATAD3B LRRFIP2 TOM1 BRIX1 CNOT8 ACTN2 EARS2 EBNA1BP2 AURKB EMC2 MYO19 MRPS9 POLA1 DNMT1 SCML2 RPS15 NEFM NOL10 NXF1 PSMD1 NDUFA10 UBAP2L DHX33 CCT2 PDXDC1 SPTAN1 RPL28 COPG1 RBM4 MACROH2A2 RPL21 AARS1 ACACA ARL1 TEAD1 SNRPA1 IK WRNIP1 RBM39 KMT2A SNRPF RPA2 SLIRP WDR6 DNAJC13 PKP2 PPIA STRN3 RPL17 SSB SIPA1L3 DDX20 TMEM33 PBRM1 COIL RPS4X RFC5 LTV1 BUB3 PRSS3 CTNNA2 ABT1 CCT8 NOP56 SMARCA4 TUBA1B FTSJ1 SNRPB2 PRPF3 GAR1 GNL3 MYO6 RAB11B PTPN13 DDX17 MYO5A FBXO46 MPHOSPH6 FUBP3 WDR77 MRPS14 PRKAG1 THOC3 TPM1 GLA POLDIP2 MACROH2A1 PPP6R1 DDX39A SF3A1 SART1 PPIG NUP93 SF3A3 COBL ABCF2 EFR3A NUP133 MTHFD1L FHL2 EXOSC6 TPR DYNC1I2 HDAC1 MBNL1 CDC27 WDR12 COPZ1 SMARCA5 DLG1 PHB2 GPR50 INCENP TNRC6B DNAJA1 RIF1 EIF2B5 FASTKD2 RELA EEF1A1 TOMM40 SND1 CWC22 GNB1 ACTBL2 XRCC5 WDR43 ACTR1B CDKN2A PCBP3 RBM5 GLIPR2 EIF3D TAF1C RBM22 LAS1L PPP1CA TJP2 PRPF19 H1-10 LEO1 ICMT MDN1 GID8 DHX36 MAPRE1 PRPF40A AFG2A PLCD3 RPS11 TRMT10A PSMB1 MRTO4 AKT1 MPDZ CLTC LRRC59 GCDH EHMT1 CHTOP HSPA5 NSA2 ARF4 SVIL PHKG2 ATP5MK PSMC4 ARMC8 PRP4K RPLP2 IGF2BP1 YTHDC2 DST HNRNPH1 PSMC5 TNFRSF1A RPL4 LBR NOC4L DECR1 MPP7 NUMA1 BYSL CELF1 MAK16 POGLUT1 RPS29 XPOT HNRNPA3 RBM28 HDLBP RPS24 TWF1 PIK3R2 TSN PSPC1 TBC1D4 RPS6KA2 MAPRE2 LIG3 NLE1 LLPH ENO1 RPL23A IPO4 ANAPC7 DEK AGO1 MCM6 SYNE2 TPP2 MCM4 RRP9 RPA1 RPF1 PPIB EIF3I TELO2 SURF4 POLR2A MTOR AMFR DYNLL1 ZDHHC3 DYNC1H1 ATRX RINT1 GRWD1 RRP12 RRP7A GET4 RPL7 TUBG2 HSD17B10 RPS23 NSD2 NDUFA11 NEXN PSMD3 RBM18 MED12 TCERG1 KHDRBS1 GAS2L3 DDX39B PARP1 ACSL3 BSG CSNK2B CLK2 USP5 TRA2B EIF3L BMS1 FBL GNB2 STAU1 SRRT ELOA GNA13 NF2 BRD3 RAN PLAA PHLDB2 TIMMDC1 RPL27 ILF3 MRPS34 PTK7 HNRNPK MOB4 NCAPH2 SMARCC1 ACTR3C ASCC2 RANBP9 PPP1R9A DCTN2 RPL15 SIPA1L1 INA TFB1M MTPAP H2BC13 POLR3C FAR1 RPS25 MOGS ATP5MF EIF6 ACTG1 CSDE1 RIPK1 PDLIM1 SF3B5 UTRN RPL29 BUD31 PPP6C NDUFS2 UBAC1 NOB1 SEC23A UBE3C TCOF1 PPP6R3 HEATR1 AKR1B1 RNPS1 DAZAP1 HERC5 ACAT1 RPL23 DHX57 DDX52 CYFIP2 DIAPH1 CAPZA2 MPHOSPH8 MYL1 FXR2 SGTA HSPH1 NIFK MPHOSPH10 SNX9 H2AC14 LGALS3 ZNF512 DSC3 NCBP1 HINT1 PUF60 CACNA2D1 RBM6 VIM GNL2 TRIM21 TRADD MAP2K1 SRPRB CRKL DHX8 EIF4A1 RPL7L1 PRKAB1 RPL27A CDK12 LMBR1L RCC2 PSMD13 GIGYF2 CCDC47 GFPT1 GSTK1 EXOSC2 RP9 KRTCAP2 PHB1 RRAS2 RPL22 SCAMP3 LRPPRC TIMM13 PRPF6 CKMT1A ATP2A2 MSI1 SERPINH1 LUC7L3 SERBP1 HACD3 RFC4 BCAS2 SF3B1 KIF23 CHD7 FGD4 NUP155 KIF20B IPO8 DNAAF10 ZNF207 SF3A2 EXOSC3 SRSF2 PHGDH TERF2IP ASF1A RIOX2 RUVBL1 SF3B2 MYBBP1A DSG2 RPS27 NAP1L1 SNRPN FHOD1 DAAM1 RNGTT NUP160 PDIA6 PSIP1 DAXX SNX4 DRG1 EXOC8 ATXN10 SRSF4 GSPT1 TMEM138 CISD1 SRP14 PERP ZC3HAV1 STAG2 MCM7 EIF2S3 SKP1 ABCE1 ILF2 ARL13B TEFM RPL30 ELP1 NCR3LG1 RRP1B P4HB XRCC1 NUP107 TLN1 LZTS3 SLC25A1 EFTUD2 ATP5F1A TTC7B LRTM3 UTP6 TUBB3 CBX5 TMTC3 RAE1 LUZP1 BCAP31 ATP5F1B TNFRSF10B ABHD12 BAZ1B PURA NOP10 RNF2 CDK1 UBE2N TCP1 SPTLC1 OPA1 PSMD6 KDM1A DCP1A DDX18 FLII CALR RPS5 SLC25A26 FRG1 ZNF346 SDF4 LTA4H PLAT TBL3 PCBP1 ZNHIT2 RPS2 SRSF9 CBX1 APTX CDC45 TMEM43 PRNP RAB10 EPB41 RHOT2 SYNCRIP UQCRQ FLOT1 SRPK2 DNAJC10 RSPRY1 FHL1 SLC3A2 TNKS ASPH DIMT1 RPS13 FARSA TOP2B GIPC1 RPS19 EIF3A AHSA1 SNRPD1 TMOD1 AP3S1 SMC2 DDX1 ITPR2 CHRAC1 DLAT TBL2 MCMBP CMAS SS18 LIMD1 AP1B1 PSMB5 XAB2 AATF AUP1 KPNA4 LRRC47 COPB1 GTF3C1 TNPO3 RRP8 TOP1 TRMT1L SHMT2 NDUFAF4 LSM14A TEX10 VDAC2 NT5DC2 RPL24 EIF3H USP54 MFGE8 LIMA1 EIF3C RPN2 WDR36 TFIP11 NCKIPSD ACTN1 CFL2 MRPL37 SMARCD3 LRWD1 LETMD1 DDX19A CSTF1 BUD23 NUP85 USP7 BTF3 SDF2 EFEMP1 MRPS25 UHRF1 CNIH4 NOP58 SLC25A4 UACA UPF1 MYH9 ABCD3 ANKHD1 CMSS1 SMN1 CYC1 CKAP4 GNAI2 PYGB ZW10 IMMT NDUFS8 DKC1 NCKAP1 ZNF280C VARS1 IMP3 GRTP1 HNRNPLL CEP170 PLS1 YME1L1 RCL1 POLR1B NUCLEOLIN PES1 TNPO2 RPS6 MRPL19 EXOSC5 UTP14A TUFM MRE11 GNG7 SNRNP70 GNAZ PCNA NDUFA5 RANBP10 RAP2C NDE1 FAHD1 PPP2R1B RAB8A PFN1 TRAF7 CLASP2 PI4KA NUFIP2 MSH2 MRPL44 AP1M1 MRPS22 MTFR1 NDUFS1 EMG1 IQCN HAUS6 NOMO3 FXR1 BRCC3 ACIN1 GRPEL1 NDUFAB1 CPNE3 XRCC6 TUBB8 SRP68 CHD4 TPI1 RCN2 NSUN4 RPS16 RAP1A LIN7C RANGAP1 SRPK1 CDC42BPA EPRS1 JCAD SSR4 PRDX1 NUDT16L1 DNAJB6 GTPBP10 DIS3 FCF1 PSMA7 PTPN14 LSM14B CAPRIN1 PDCD11 AGO2 NOC3L YAP1 PPP2CB ADD1 NOP53 MKLN1 BLM SPTBN2 EBP RPL5 RAI14 ADNP RP2 PYGL MKRN2 PGK1 DDX41 SH3BGRL3 MCAT CKB AP3D1 TNPO1 EIF3M PTPMT1 PRKAR2A PNN LSM8 AFDN CNP HADHA NOP14 RPS9 AP3B1 PABPC4 SMC4 SAP18 ARAF PRPSAP1 FANCI LARP1 SSBP1 DHX29 MIF PSMA6 IPO7 EIF5B EZR OSTC BAIAP2L1 RFTN1 VRK2 NGDN POP1 EIF2B2 ISY1 HSPA14 PINX1 SEC23B ELOVL5 ZNHIT6 PACSIN2 GRSF1 MYO1D TAF15 ARID1A ETFA SENP1 SNW1 SF1 DOCK7 DMTN MTA2 EXOC4 HLTF PELO DYNLRB1 RUVBL2 STRN4 DPF2 ELOC LIMD2 SPEN KPNA2 YARS1 GSTP1 CDK2 C4B PTCD3 CSNK2A2 PRKACA N4BP3 PALM2AKAP2 KIAA1671 ABL1 VPS35 GAPDH TOE1 SNRPA PRMT5 INTS3 TRMT112 MTCH2 EEF1D PEAK1 CARHSP1 RPP40 DCAF7 COMT CLASP1 REXO4 CCDC124 NSF SLC25A5 UCHL1 WDR82 WASHC5 TFRC PATJ FLNA RPF2 NTPCR ACLY GSN DDX3X YWHAG EIF2S2 UTP25 METAP1 PRPF4 HUWE1 TIMM23B AURKA DDX6 HDAC2 UQCRH CHLSN EEPD1 MRPS27 RBM14 PRPS1 TMOD3 SMC3 ARHGEF1 DDX5 CLPTM1L HIC2 PSMB2 RPS27A CNBP RPS28 PPFIA1 NOP2 GPHRB TPRN WDR18 PTDSS1 SMARCA1 CAND1 DDX27 RPS10 STOML2 DDX47 USP22 AFAP1 ELOB UTP18 KCTD3 GYG1 GSE1 SCRIB NDUFA6 GIPC2 KIF14 POLR3B RBM12B HNRNPH2 VANGL1 COPA VASP MATR3 MTMR1 NONO RAB9A DDOST HACL2 SUN1 ESF1 TRIM28 TPM3 CGN DBT EXOSC7 PXMP2 AP2S1 UTP15 RPLP1 MYO5C WDR5 APEX1 APOBEC3B EXOSC4 ZNF638 RCBTB1 INF2 MACF1 MYO1B TUBB4B VIRMA ZCCHC8 ANKRD13A SRSF5 SRRM2 PRPSAP2 CUL1 ZC3H11A SDAD1 TRIOBP BAG2 XRN1 PABPC1 CCNY ACTL6A ZBED11 ITPKA YWHAB FOXK1 NOL11 CALM3 PARP2 PNKP EFHD1 UTP4 DNAJB11 RALY RPS15A FN3KRP UBR4 SLC38A2 DNTTIP2 SNU13 RFC3 SRFBP1 POGZ SLC25A13 ALG6 CCT7 PRMT3 CDK4 H2BC26 TOMM22 HP1BP3 CARM1 SCOC SRSF1 PTCD1 G3BP2 LSR PKP4 PAK1IP1 RPS20 DAPK1 HSPBP1 DSTN GNB4 MGST3 CAMKV EXOSC8 KRR1 RBBP7 NCOA5 SCAI FASTKD4 LMNB1 MRPL4 LZTS2 STK26 TMOD2 LYN PHF6 FN1 GYS1 DCTN1 CHERP AKAP8 PSMA4 WDR3 RPS21 SPECC1L TASOR2 AGK ATP6V1H POLR1A DDB1 PUM3 POLR2B SLC16A1 IPO5 DSP UNC45A RBMX PPP1R9B EIF3F DDX10 POLE3 GATAD2A SF3B6 ACTN4 YTHDF2 RCOR1 SAMM50 HNRNPUL1 SUPT5H RPL9 TUBB CSE1L SLC25A6 AIMP2 MRPL21 PPAN GLUD1 SNRPG PPP3CC ARPC3 NUP188 SNRNP200 RPS3A IGF2BP3 UCHL5 SF3B4 MARK3 TP53BP2 SAFB MRPS18B ARHGAP22 TRIM27 MAZ MYEF2 COPS6 API5 ABCF1 PDLIM5 RAD50 ISG20L2 MON2 FLNB HNRNPUL2 PKM UGGT1 TRIM37 EFHD2 EIF4E2 NCAPD3 MT-CO2 ZNG1A CIRBP EIF3J HERC2 EPB41L2 MGST2 CPSF7 NSUN2 ZNF622 TBP MTREX CANX PWP1 ZKSCAN8 SLC25A3 RAP2B CAPZA1 PSMC3 YWHAQ FAU DHX37 GNE PNO1 NPM1 PSMA3 PLOD1 PAWR DPM1 TRA2A PDIA3 ERH SSH1 DNM3 PLAUR MTHFD1 THOC2 SFPQ MKI67 PDLIM7 SEPTIN7 TRIP6 STIP1 DHX30 RCN1 MAGOH PSMA1 ERLEC1 NISCH MCM5 UBLCP1 TUBGCP4 GEMIN7 CPSF6 BANF1 TIA1 BOLA2 RPL19 FKBP4 DNAJA3 PSMC6 SCO2 CCT6A TSLIG3B AKR1A1 HYCC1 CADM1 NCAPG2 ACTR1A FIP1L1 PSMB3 PSMD4 RPL26L1 GMPPA HSD17B12 SNRPE TIAL1 YBX1 KIF2A TSR1 SORBS1 TSLIG3A FTSJ3 EED RPS7 ATAD5 POT1 FBXO11 GNAS CMTR1 SON C1orf87 UQCC2 BABAM2 YBX3 DNAJB1 PYM1 SEC22B CPSF1 EIF3G ALG1 PON2 PRKCSH HNRNPC PPP1R12B HBA1 NDUFB9 RBM27 CAPZB MRPL48 PRKCI RAC1 RPS8 TMED10 FAF2 MTHFD2 EEF1E1 HNRNPA2B1 RTRAF ITPR1 SPNS1 NDUFA9 POTEJ PDF PDS5B CLN6 MORF4L2 RPL31 RHBDD2 WASHC4 SLC1A5 GTF2I CCT4 SMU1 EIF1AX GTPBP1 FBLL1 RSL1D1 UQCRC2 MYH10 MRPL24 CAPN13 BAZ1A SETD1A PCDH7 SNAP23 DNAJA2 CORO1B DDX51 RBBP4 ARL8B BIRC5 CEBPZ ATP1A1 DHX15 TERF2 DDX55 RBM25 DDX50 PLS3 VPS18 WDR75 ARHGAP23 PDE8A CSNK2A1 EWSR1 YES1 NCLN TIMM50 HSPA1B NUP205 WAPL DCTN5 XRN2 TMEM11 RRP15 DBN1 FYN HACD2 MLEC GEMIN2 MRPS23 HSD17B4 HADHB NKRF EIF2AK2 TEX15 PLEKHG3 MTCH1 GTPBP6 FASN NOL7 PSMC1 THRAP3 MEAF6 DCAF13 NHP2 RFC1 ARPC5 H2AZ2 ATXN2L ESS2 EXOC2 HNRNPM INTS6 ACOT8 TOM1L2 PIPOX CTR9 ATP5F1C ARHGEF2 PLEKHA7 MCM3AP MOCS2 HNRNPA1 POLD1 EEF1B2 NVL RPL3 UBA1 SRSF7 CFL1 KIF22 DAP3 RPS3 TRIM32 YLPM1 POLR2C PRR3 RPL18A AGL HSP90AB1 COQ8A DDX31 YWHAH YWHAZ CORO1C CORO2A CCT3 DNAJB2 ARPC5L CHD8 PSMD11 CEPT1 HBS1L UQCR10 PTBP1 SPTB USP15 NCBP2AS2 WLS TUBA1C CNN3 MYL6B CHD1 SIPA1 TMED3 EEF2 MTPN RPL13 HOMER1 PPP1CB SNRNP40 ISYNA1 WRAP53 SNRPD3 U2AF1 PSMD14 RPS26 FAM184B RTN4 IMPDH2 BRAT1 RACK1 YWHAE ATAD3A MYH14 PGAM5 LRP1B MDH2 TMEM209 UPF3B CDC73 NDUFS3 NUP98 AFAP1L1 NOL6 HNRNPDL MYO5B SLC25A10 CTNNA1 FSAF1 PHIP CDC40 ARHGAP21 GNAI3 PARD3 HAUS2 GLS H3-7 PRKDC HNRNPR DYRK1A PWP2 ARPC4 SEC31A NIP7 SHCBP1 ABI1 EEFSEC ECPAS ARHGEF11 RADIL GOLGA3 C3 SIN3A THOC6 PSMB4 RPL14 PRMT1 CAD IMP4 NOP16 MPI MAIP1 RACGAP1 SMARCD2 XPO1 TDP1 MMGT1 PHAX LMO7 ITPA AP2B1 GON7 FARP1 ATP6V0D2 POLR1C USP46 PHC2 RPL10A RNF126 IPO11 RARS1 LRCH2 RPL10 PSMA2 HNRNPAB SSRP1 DDX56 SMPDL3B GNA11 RTCB RPLP0 IPO9 PA2G4 CSNK1A1 DYNLT1 FBXO22 KLC1 RPL22L1 RBM8A MCM3 CSK PRC1 GART ANXA6 BTN2A1 KEAP1 PABPN1 MDC1 USP10 ABLIM1 RNF113A YY1 AGPS PDHA1 RPL12 EDC4 C19orf25 ATP6V0C RMND5A PDCD6IP EIF3B VDAC3 PTRH1 RANBP2 TRIP13 ENO3 NUP210 EIF4G1 CENPB PDHB GJA1 RPL35 U2AF2 ANKFY1 ITPR3 TP53 ARPC1B YTHDF1 ABRACL NCDN ARPC1A PSMD7 MRPS31 XPO5 SENP3 TJP1 AAMP EPB41L5 GOLGA7 ATP6V1A CRACD SDF2L1 PLRG1 C5 WDR74 CPSF4 NCAPH PAF1 RPL6 IQGAP1 NIPBL FAM120A UTP3 PARD6B TSLIG2 RBM19 TFAP2A SRP9 DNAJC9 NSDHL FMNL2 PAICS RAB35 H1-3 SGPL1 HNRNPD CTPS1 CSNK1D DDX49 NPEPPS HSD17B11 DHCR24 NUDT21 CDH2 RPSA POLR2E BAG4 SPP2 TRMT2A MRPL16 ELAVL1 UTP11 TNKS2 POLR2I STRN SAMHD1 TUBB6 SLMAP LSM12 EIF2S1 PPP1R10 ARPC2 DENND2B TIMM17B MORF4L1 CDK11A AFG3L2 BAG6 HSPA9 PEF1 AKAP8L TRIP12 DDX24 ACTR10 RPL13A POLDIP3 AIF1L GANAB DDX54 ACADSB RPL32 PIGS CORO2B NUP54 TXN FLNC DAPK3 RPA3 RFC2 PLBD2 MRPS16 ACTR3 KPNA6 EEF1G IGHMBP2 DNAAF5 CCAR1 SACS PPP1R18 RPS14 RPL7A TRMT10C FANCD2 AMOT AIFM1 RPL36 CNOT1 HNRNPA0 CALD1 PRORP
